Gene lists read by software from the paper's tables and supplementary files (Rummagene). Names were converted to human gene symbols, whatever the organism studied; row order is not kept.

Genes (6): ARX, BMP4, FGFR2, NR0B1, SHH, SRY
Column: 13023_2021_1765_MOESM1_ESM.docx-0-Genes_associated_with_gonad_development_2
Caption: A total of 80 related genes were selected in the NGS panel (Additional file **1**)  Additional file 1. Supplemental tables for related genes, primers and clinical data

Genes (7): AR, ATF3, BNC2, FDX1, FOXL2, HOXA4, MID1
Column: 13023_2021_1765_MOESM1_ESM.docx-1-Genes_associated_with_sex_differentiation
Caption: A total of 80 related genes were selected in the NGS panel (Additional file **1**)  Additional file 1. Supplemental tables for related genes, primers and clinical data

Genes (7): DGKK, HOXB6, HOXD13, HSD11B1, LHX1, POR, RXFP2
Column: 13023_2021_1765_MOESM1_ESM.docx-1-Genes_associated_with_sex_differentiation_2
Caption: A total of 80 related genes were selected in the NGS panel (Additional file **1**)  Additional file 1. Supplemental tables for related genes, primers and clinical data

Genes (6): CCN2, CYP17A1, EPHB2, ESR2, HOXA13, SRD5A2
Column: 13023_2021_1765_MOESM1_ESM.docx-1-Genes_associated_with_sex_differentiation_6
Caption: A total of 80 related genes were selected in the NGS panel (Additional file **1**)  Additional file 1. Supplemental tables for related genes, primers and clinical data

Genes (6): BMP2, BMP7, CBX2, ESR1, PHF6, SRD5A2
Column: 13023_2021_Article_1765.nxml--Definite_diagnosis

Paper: PMC7942007
